Source: Rummagene, which extracts columns of genes from supplementary tables. Genes are given as human symbols even where the study used another organism, and not in the table's order.

Genes (150): CDC50A, CEMIP2, DYNLT5, RO60, SMIM43, SREK1IP1, SRRM3, SRSF12, SSC5D, SSH3, SSTR3, ST3GAL6, ST6GALNAC2, ST6GALNAC3, STAC2, STAR, STARD10, STIM1, STK11IP, STK17A, STK17B, STK38L, STMN3, STON1-GTF2A1L, STON2, STRBP, STX6, STXBP4, STXBP6, SULF2, SULT1A4, SULT2B1, SUMF1, SUSD5, SYAP1, SYK, SYNGR1, SYNGR3, SYNPO, SYT17, SYTL1, SYTL5, TAF7L, TAF9B, TAGLN, TAGLN3, TANC1, TANC2, TARS3, TBC1D12, TBC1D14, TBC1D30, TBCEL, TBX21, TC2N, TCEA3, TCF7, TCF7L1, TDRD9, TEN1, TES, TFB2M, TFCP2L1, TGFA, TGFB2, TGFBI, TGFBR1, THBS2, THRB, TIAM1, TJP2, TKT, TMC6, TMEM100, TMEM150C, TMEM151A, TMEM168, TMEM170B, TMEM176B, TMEM184A, TMEM200A, TMEM35A, TMEM40, TMEM50B, TMEM67, TMF1, TMPRSS11E, TMPRSS13, TMX4, TNC, TNFRSF10B, TNFRSF10C, TNFRSF10D, TNFRSF21, TNK1, TNKS, TNNI1, TNNT1, TNS4, TOP2B, TP53AIP1, TP53I11, TP53INP1, TP63, TPD52L1, TPMT, TPPP3, TPST2, TRAK1, TREM2, TRIM29, TRIM63, TRIM7, TRIML2, TRPM6, TSC22D3, TSPAN11, TSPAN12, TSPAN13, TSPAN15, TSPAN2, TSPYL2, TTC29, TTC3, TTC7B, TTLL6, TTLL7, TUB, TUBA1A, TUBB3, TUFT1, TULP4, TYRO3, TYRP1, UBASH3B, UBE4B, UBL3, ULBP3, ULK1, UNC5B, UNC80, USP46, USP9X, VAMP8, VASN, VASP, VAT1, VCAN, VEGFA, VMA12
Column: 41419_2020_2439_MOESM24_ESM.xlsx-Sheet1-Feature_ID_9
Caption: cells treated with HNRNP A0 siRNA were performed with RNA-Seq. The immunoprecipitation assay identified **6**  Supplementary Table 6

Genes (63): CFAP251, GET1, VIPR1, VIPR2, VPS13D, VPS37D, VWA1, VWA2, VWF, WASF3, WDR37, WDR87, WDR93, WFDC1, WIF1, WNK3, WNT2B, WNT7A, XDH, XYLT1, YES1, YPEL2, YPEL5, ZBED2, ZBTB10, ZBTB18, ZBTB26, ZBTB32, ZBTB7C, ZBTB8A, ZCCHC14, ZCCHC24, ZDBF2, ZFP3, ZFP37, ZFP42, ZFP57, ZMAT3, ZNF12, ZNF165, ZNF185, ZNF208, ZNF275, ZNF337, ZNF365, ZNF432, ZNF440, ZNF469, ZNF491, ZNF556, ZNF560, ZNF568, ZNF652, ZNF699, ZNF704, ZNF713, ZNF791, ZNF844, ZNF846, ZNF852, ZP1, ZP3, ZSWIM6
Column: 41419_2020_2439_MOESM24_ESM.xlsx-Sheet1-Feature_ID_10
Caption: cells treated with HNRNP A0 siRNA were performed with RNA-Seq. The immunoprecipitation assay identified **6**  Supplementary Table 6

Genes (68): AARS2, ABCC2, ABHD13, ACACA, ADCY6, ADCY7, AFF4, AGL, AHCTF1, AHI1, AHNAK, AHNAK2, AHRR, AKAP10, AKAP11, AKAP13, ALDH8A1, AMDHD2, ANAPC1, ANAPC4, ANK2, ANKHD1, ANKLE2, ANKRD11, ANKRD17, ANKRD26, ANKRD36, ANKRD36B, ANKRD36C, ANKRD50, ANO6, AP1G1, AP3D1, AQR, ARFGEF1, ARFGEF2, ARHGAP21, ARHGAP29, ARHGAP35, ARHGAP5, ARHGEF10, ARHGEF12, ARHGEF17, ARHGEF26, ARID2, ARMC8, ASAP1, ASCC3, ASH1L, ATAD2, ATAD2B, ATF2, ATM, ATP11A, ATP11B, ATP11C, ATP2B1, ATP8B1, ATR, ATRX, BAHCC1, BAZ1A, BAZ1B, BCORL1, BDP1, BIRC6, BLM, SLF1
Column: 41419_2020_2439_MOESM20_ESM.xlsx-Sheet1-Feature_ID
Caption: candidate mRNAs that were possibly bound to hnRNP A0 (absolute value of fold change >**2**)  Supplementary Table 2

Genes (75): BMPR2, BMS1, BOD1L1, BPTF, BRAF, BRCA1, BRD3, BRD8, BRD9, BRPF1, BRWD1, BRWD3, BSDC1, BSN, BTAF1, BUB1B, C10orf88, C3orf62, CALD1, CAMSAP2, CAPS2, CASD1, CASK, CBL, CC2D2A, CCAR1, CCDC150, CCDC186, CCDC57, CCDC88C, CCHCR1, CCNE2, CDC42BPA, CDC5L, CDK17, CDK5RAP2, CEBPZ, CELSR3, CENPC, CENPE, CENPF, CEP120, CEP128, CEP135, CEP152, CEP170, CEP192, CEP250, CEP350, CEP72, CEP83, CGNL1, CHD1, CHD2, CHD4, CHD5, CHD6, CHD7, CHD8, CHD9, CHKB, CPAP, EDRF1, FIRRM, HECTD4, KNL1, KNOP1, LCOR, MRNIP, MTNAP1, NRDE2, TBC1D32, TICRR, VPS50, ZGRF1
Column: 41419_2020_2439_MOESM20_ESM.xlsx-Sheet1-Feature_ID_1
Caption: candidate mRNAs that were possibly bound to hnRNP A0 (absolute value of fold change >**2**)  Supplementary Table 2

Genes (74): ADGRE2, AGO3, CERT1, CHMP4A, CIT, CKAP2, CKAP5, CLDN15, CLK4, CLOCK, COCH, COL12A1, COL4A4, CPEB3, CPT1B, CRAMP1, CREBBP, CRNKL1, CSPP1, CTNNBL1, CTR9, CTSK, CUL3, CWC22, DAGLA, DCLRE1A, DCP1A, DDX60L, DEK, DENND4A, DENND4C, DEPDC5, DHRS4, DICER1, DIDO1, DIP2A, DIP2C, DMXL2, DNAJC13, DNAJC2, DNAJC21, DNAJC25, DNMT1, DNTTIP2, DOC2A, DOCK4, DOCK5, DOCK7, DPP8, DSN1, DSP, DST, DYNC1H1, DZIP1L, DZIP3, ECM1, EEA1, EHBP1, EIF2AK4, EIF2S2, EIF3A, EIF3C, EIF4G3, EIF5B, EML5, EML6, EP300, EP400, EPC2, EPG5, ERBIN, MIA2, RADX, SLC49A4
Column: 41419_2020_2439_MOESM20_ESM.xlsx-Sheet1-Feature_ID_2
Caption: candidate mRNAs that were possibly bound to hnRNP A0 (absolute value of fold change >**2**)  Supplementary Table 2

Genes (73): ABITRAM, ADGRG6, ERC1, ERCC6, ERLIN2, ESF1, EVI5, EXD3, EXPH5, EZH1, FAM110C, FAM111A, FAM13A, FAM161A, FAM168A, FAM177A1, FAM184A, FANCD2, FANCI, FANCM, FAT1, FBN1, FBXL19, FBXO10, FBXO11, FGD6, FNIP1, FRAS1, FRG1, FRYL, GBA2, GEN1, GIGYF1, GIGYF2, GNL2, GNPTAB, GOLGA1, GOLGA4, GOLGA5, GOLGB1, GOLIM4, GPCPD1, GREB1L, GRHL2, GTPBP8, GZF1, H6PD, HAUS6, HDHD2, HEATR1, HEATR5B, HECTD1, HELZ, HERC1, HERC2, HIP1, HIVEP1, HMMR, HOOK3, HTT, HUWE1, IFT122, IGF1R, IGF2R, INCENP, INO80, INPP4B, MIMS2, MINDY2, PAXBP1, SACK1B, SUPT20H, TASOR2
Column: 41419_2020_2439_MOESM20_ESM.xlsx-Sheet1-Feature_ID_3
Caption: candidate mRNAs that were possibly bound to hnRNP A0 (absolute value of fold change >**2**)  Supplementary Table 2

Genes (74): BLTP1, ECPAS, ICE1, IPO8, IQCE, IQCN, ITFG2, ITGAV, ITPR1, ITPR2, ITSN2, IWS1, JMJD1C, JMY, KAT6A, KAT6B, KATNAL2, KATNIP, KCNJ11, KCNK6, KDM5A, KIAA0040, KIAA0232, KIAA1671, KIF13A, KIF14, KIF1B, KIF20B, KIF21A, KIF3A, KIF4A, KIF5B, KLF12, KLHL22, KNTC1, KPNA5, KRI1, KSR1, KTN1, L1CAM, LAMA3, LAMA5, LAMB2, LARP7, LEO1, LPIN3, LRBA, LRP6, LRRK1, LTN1, LUC7L3, LYPD6, MACF1, MADD, MAP1B, MAP3K4, MAP4K4, MAP7D3, MAPK8IP3, MBD6, MCM8, MDN1, MED12L, MED13, MED13L, MGA, MIA3, PUM3, RELCH, RIC1, SHTN1, VIRMA, VWA8, ZSWIM8
Column: 41419_2020_2439_MOESM20_ESM.xlsx-Sheet1-Feature_ID_4
Caption: candidate mRNAs that were possibly bound to hnRNP A0 (absolute value of fold change >**2**)  Supplementary Table 2

Genes (69): ICE2, KMT2A, KMT2C, KMT2E, MID1, MIOS, MITD1, MKI67, MKLN1, MOB2, MON2, MORC3, MORC4, MPHOSPH10, MPHOSPH9, MRE11, MRTFB, MSH3, MTMR2, MTMR9, MTOR, MTR, MTUS1, MYCBP2, MYH10, MYH15, MYO10, MYO1E, MYO5A, MYO5B, MYO6, MYO9A, MYOF, MYSM1, N4BP2, NAA15, NAA16, NAA25, NBAS, NBEAL1, NBEAL2, NBPF1, NBPF10, NBPF12, NBPF14, NBPF15, NBPF8, NCAPG, NCOA3, NCOR1, NDC80, NDRG2, NDRG4, NF1, NFX1, NHLRC3, NIN, NIPBL, NLRC4, NOC3L, NOL10, NOL8, NOP58, NOTCH1, NPHP3, NRDC, NRIP1, NSA2, NSD1
Column: 41419_2020_2439_MOESM20_ESM.xlsx-Sheet1-Feature_ID_5
Caption: candidate mRNAs that were possibly bound to hnRNP A0 (absolute value of fold change >**2**)  Supplementary Table 2

Genes (75): NUCB2, NUDT12, OFD1, OPA1, OPA3, OPN3, ORMDL2, OTUD4, OVGP1, OXR1, PAK1IP1, PALB2, PAQR7, PARP14, PARP4, PBRM1, PCDH7, PCF11, PCGF3, PCLO, PCM1, PCNT, PCNX1, PDCD7, PDCL3, PDE4DIP, PDGFB, PDP2, PDPK1, PDS5B, PDZD8, PEAK1, PEG10, PEX10, PHACTR2, PHIP, PHKA1, PHTF1, PIK3C2A, PIK3CA, PIK3CB, PIK3R1, PIKFYVE, PILRB, PITPNM2, PLCB1, PLCE1, PLEKHG5, PLEKHH2, PLEKHM3, PLK4, PMFBP1, PMS1, POGLUT1, POLE, POLK, POLL, POLQ, POLR1A, POLR3F, POU2F1, PPFIBP1, PPP1R12A, PPP1R26, PPT2, PRAG1, PRDM11, PRDM4, PRKDC, PRKRIP1, PRPF40A, PRR14L, PRRC2B, PRRC2C, TENT4B
Column: 41419_2020_2439_MOESM20_ESM.xlsx-Sheet1-Feature_ID_6
Caption: candidate mRNAs that were possibly bound to hnRNP A0 (absolute value of fold change >**2**)  Supplementary Table 2

Genes (56): PRRG4, PSME4, PTCD1, PTER, PTPDC1, PTPN12, PTPN13, PTPN4, PTPRG, R3HCC1L, RAB3GAP1, RABEP1, RABGAP1, RAD50, RAD54L2, RALBP1, RALGAPA1, RALGAPA2, RALGAPB, RALGPS1, RANBP2, RASA2, RBAK, RBBP6, RBBP8, RBM19, RBM25, RBM26, RBM28, RBM33, RBM5, RC3H2, RCBTB1, RDX, REV1, REV3L, RFC1, RIF1, RLF, RNASEH2C, RNF20, RNF213, RNF216, RNPC3, ROCK2, RPL5, RPS6KA3, RPS6KC1, RRBP1, RSF1, RSL1D1, RTF1, RTTN, SACS, SAFB2, SBF2
Column: 41419_2020_2439_MOESM20_ESM.xlsx-Sheet1-Feature_ID_7
Caption: candidate mRNAs that were possibly bound to hnRNP A0 (absolute value of fold change >**2**)  Supplementary Table 2

Genes (73): PPP4R3A, SBNO1, SCAF11, SCAF4, SCN5A, SEC24D, SECISBP2, SENP6, SETD2, SETD5, SETX, SF3B2, SGSH, SHPRH, SLC12A4, SLC22A23, SLC24A1, SLC35F5, SLC38A7, SLC7A6, SLK, SMARCA5, SMARCAD1, SMARCC1, SMARCE1, SMC1A, SMC3, SMC6, SMCHD1, SMG1, SMYD2, SMYD4, SNX13, SON, SOS1, SPAG9, SPECC1, SPEN, SPTAN1, SPTBN1, SPTLC2, SRFBP1, SRSF11, SSB, STAG1, STARD9, STIM2, STK33, STRN, SULT1A4, SUPT16H, SUPT6H, SUPT7L, SYCP2L, SYNE1, SYNE2, SYNJ1, SYTL2, SZT2, TAF1, TAF3, TANC2, TARBP1, TAX1BP1, TBC1D15, TCERG1, TCF20, TCHP, TCOF1, TDRD7, TEAD1, TECTA, TEP1
Column: 41419_2020_2439_MOESM20_ESM.xlsx-Sheet1-Feature_ID_8
Caption: candidate mRNAs that were possibly bound to hnRNP A0 (absolute value of fold change >**2**)  Supplementary Table 2

Genes (75): BLTP3A, BLTP3B, CFAP44, POLR1F, SKIC3, TERT, TET1, TEX9, TFCP2L1, TFDP2, THADA, THOC2, TLN1, TMF1, TMOD2, TNS3, TOP1, TOP2A, TOP2B, TOPBP1, TP53BP2, TPR, TRAPPC8, TRIM24, TRIM37, TRIM66, TRIO, TRIP11, TRIP12, TRMT1L, TRPM7, TRRAP, TSNAXIP1, TTC17, TTC21B, TTC3, TTN, TUBGCP4, TXLNG, U2SURP, UACA, UBA5, UBA6, UBN1, UBR1, UBR4, UBR5, UGGT2, UNC13A, USP15, USP24, USP25, USP32, USP34, USP37, USP42, USP47, USP8, USP9X, UTP14A, UTP20, UTRN, VCAN, VCPIP1, VIPR1, VPS13A, VPS13B, VPS13C, VPS13D, WDFY3, WDHD1, WDPCP, WDR45, WDR7, WDR75
Column: 41419_2020_2439_MOESM20_ESM.xlsx-Sheet1-Feature_ID_9
Caption: candidate mRNAs that were possibly bound to hnRNP A0 (absolute value of fold change >**2**)  Supplementary Table 2

Genes (48): TUT4, TUT7, WNK1, WRN, XPO1, XRN1, YTHDC2, ZBTB35, ZBTB41, ZC3H11A, ZC3H13, ZC3H15, ZCCHC8, ZCRB1, ZDHHC11, ZFC3H1, ZFP30, ZFYVE16, ZFYVE9, ZKSCAN1, ZMIZ1, ZMYM2, ZMYM4, ZNF106, ZNF16, ZNF202, ZNF266, ZNF268, ZNF292, ZNF385B, ZNF407, ZNF431, ZNF451, ZNF493, ZNF512, ZNF532, ZNF566, ZNF595, ZNF614, ZNF618, ZNF638, ZNF700, ZNF766, ZNF782, ZNF827, ZNF862, ZRSR2, ZZEF1
Column: 41419_2020_2439_MOESM20_ESM.xlsx-Sheet1-Feature_ID_10
Caption: candidate mRNAs that were possibly bound to hnRNP A0 (absolute value of fold change >**2**)  Supplementary Table 2

Genes (25): ANKRD26, BAHCC1, BSN, COL4A4, DIP2C, DOC2A, H6PD, HIP1, KIAA0040, KIAA0232, KLF12, MTR, NUDT12, OPN3, PAQR7, PCLO, PIK3R1, POLL, RAB3GAP1, TARBP1, TRIM66, VIPR1, ZFP30, ZNF385A, ZNF566
Column: 41419_2020_2439_MOESM22_ESM.xlsx-Sheet1-Symbol
Caption: Supplementary Table 4

Genes (65): A4GALT, AATF, ABHD11, ABTB3, ACACA, ACACB, ACTR1B, ACY1, ADAMTSL1, ADM, AFF1, AFF4, AKAP11, AKAP12, AKAP13, AKAP8, AKAP9, ALK, AMPD2, ANAPC1, ANKDD1A, ANKHD1, ANKRA2, ANKRD11, ANKRD12, ANKRD46, ANKRD50, ARFGEF2, ARHGAP21, ARHGAP22, ARHGAP35, ARHGEF12, ARID5B, ARL15, ARMC1, ARSD, ASCC3, ASGR1, ASH1L, ASNS, ASPM, ASXL2, ATF7, ATG2B, ATR, ATRX, B3GNT5, B4GALT5, BAZ1B, BAZ2A, BBIP1, BBS9, BCL6, BDH1, BID, BIRC6, BMPR2, BMS1, BOD1L1, BOLA3, BPTF, BRAP, BRWD3, BTBD6, BTBD7
Column: 41419_2020_2439_MOESM23_ESM.xlsx-Sheet1-Feature_ID
Caption: that were bound to hnRNP A0 (absolute value of fold change >2, p < 0.0**5**)  Supplementary Table 5

Genes (69): ARPIN-AP3S2, C14orf93, C1R, C3orf62, C4orf50, C6orf89, CA2, CACNA1C, CALHM2, CAMSAP2, CARD10, CASKIN2, CASP8AP2, CBL, CBX5, CC2D1B, CCDC112, CCDC85C, CCDC86, CCDC88A, CCDC88C, CCP110, CD55, CD83, CDC40, CDC42BPA, CDC5L, CDC7, CDK5R1, CDK5RAP3, CENPF, CEP250, CEP350, CEP57L1, CHD7, CHRAC1, CHRNB2, CKAP5, CLIP1, CNOT1, COASY, COL24A1, COL27A1, COLEC12, COPS7B, CPLX1, CPNE8, CPT1C, CRCP, CREBBP, CRELD1, CRTC3, CRYBG3, CRYZL1, CSGALNACT2, CTNND1, HDHD5, HECTD4, INTS14, KIAA1549L, MRGBP, NAXD, OARD1, PROB1, PROSER3, RBIS, SDE2, SMIM13, XTBD1
Column: 41419_2020_2439_MOESM23_ESM.xlsx-Sheet1-Feature_ID_1
Caption: that were bound to hnRNP A0 (absolute value of fold change >2, p < 0.0**5**)  Supplementary Table 5

Genes (74): CEP20, CUX1, DACT2, DCAF11, DCAF7, DCHS1, DDI2, DEDD, DEDD2, DENND1A, DGKH, DICER1, DNAH5, DNAJC13, DNAJC27, DNASE1, DNHD1, DOCK5, DOCK7, DOCK9, DSCAM, DSP, DST, DUSP12, E2F6, ECD, EDC4, ELF2, ELK4, EME2, ENDOV, ENO2, EP400, ERC1, ERI2, ERMP1, ERVMER34-1, EVC, EXOSC3, EXOSC4, FAM161B, FAM53C, FANCC, FANCM, FAT1, FAT2, FAT4, FBXL18, FBXO5, FECH, FGD5, FITM2, FKRP, FLYWCH2, FNIP2, FOXK1, FOXO4, GABARAPL2, GAREM1, GCC2, GCNT2, GCSH, GEMIN6, GINS1, GIT2, GNA12, GOLGA4, GOLGB1, GON4L, HYCC1, POFUT3, SMIM11, STRIP2, TASOR2
Column: 41419_2020_2439_MOESM23_ESM.xlsx-Sheet1-Feature_ID_2
Caption: that were bound to hnRNP A0 (absolute value of fold change >2, p < 0.0**5**)  Supplementary Table 5

Genes (71): BLTP1, BLTP2, CEP162, GPR132, GPR3, GPR39, GRAMD2B, GRIN2A, GSPT2, GSTO2, GTF2E1, GTF3C1, GULP1, H4C14, HAUS6, HEATR1, HECTD1, HEG1, HERC2, HHIPL1, HIVEP2, HMOX1, HSD11B1, HUS1, ICE1, IFNLR1, IGF1R, IGFBP3, IKBKE, IMPA2, INO80D, INO80E, INPP5A, IQGAP2, IQSEC1, IRX3, ITPR2, ITSN2, JPH1, KAT6A, KATNB1, KAZALD1, KCNG1, KCNG2, KCTD10, KCTD21, KDM2A, KDM5A, KIAA0232, KIAA1671, KIF11, KIF13A, KIF13B, KIF14, KIF16B, KIF3B, KPNA6, KRT75, L2HGDH, LARGE1, LIPG, LIX1L, LLGL2, LMBR1L, LNX2, LPIN3, LPXN, LRBA, LRCH3, LRRC37A, VWA8
Column: 41419_2020_2439_MOESM23_ESM.xlsx-Sheet1-Feature_ID_3
Caption: that were bound to hnRNP A0 (absolute value of fold change >2, p < 0.0**5**)  Supplementary Table 5

Genes (74): AFDN, IRAG1, KMT2A, KMT2C, LRRC37B, LRRK2, MACC1, MACF1, MAFB, MAGI2, MANBA, MANSC1, MAP1B, MAP3K3, MAP3K4, MAP3K9, MAP4K2, MAPK8, MARK3, MAST4, MB21D2, MBD4, MCCC2, MEAF6, MED13L, MED18, MED19, MED20, MED31, MED6, METTL14, MGAT5, MOAP1, MPLKIP, MPP2, MPRIP, MPZL2, MRTFA, MRTFB, MSANTD3-TMEFF1, MSL1, MSRB3, MTPAP, MTR, MYCBP2, MYH10, MYO10, MYO5A, MYO7A, MYO9A, MYO9B, N4BP3, NAV3, NBAS, NBEAL2, NBPF14, NBPF20, NCKAP5L, NCOA1, NCOA2, NCOA3, NDUFA6, NDUFAF3, NF1, NHLH2, NIN, NIPBL, NLGN2, NR1H2, NRP2, NSD1, NT5DC3, NTN4, OBSCN
Column: 41419_2020_2439_MOESM23_ESM.xlsx-Sheet1-Feature_ID_4
Caption: that were bound to hnRNP A0 (absolute value of fold change >2, p < 0.0**5**)  Supplementary Table 5

Genes (74): OLFML2A, OSBPL5, PABPC1L, PARP14, PARP4, PATL1, PCID2, PCM1, PCNT, PCNX1, PCSK7, PDE4A, PDIK1L, PDLIM5, PDPR, PDXK, PEG10, PEX1, PEX11B, PGAM4, PHACTR2, PHRF1, PI4KA, PIEZO2, PIGO, PIGU, PIGX, PIK3IP1, PIKFYVE, PINX1, PITX2, PJA1, PKD1, PLCG1, PLGRKT, PLK4, PMVK, POC5, POGZ, POLDIP2, POLR1B, POU2F2, PPFIA1, PPP1R3B, PPP3CC, PRICKLE2, PRKCA, PRKD2, PRKDC, PROSER1, PRPF18, PRPF40B, PRR14, PRR14L, PRRC2C, PRSS8, PSME4, PTCHD3, PTPN13, PTPN3, PXK, R3HDM4, RABL2B, RAD54L2, RALGAPA2, RANBP2, RASSF1, RB1CC1, RBBP6, RBBP8, REC8, RECQL5, SLC66A2, TENT4A
Column: 41419_2020_2439_MOESM23_ESM.xlsx-Sheet1-Feature_ID_5
Caption: that were bound to hnRNP A0 (absolute value of fold change >2, p < 0.0**5**)  Supplementary Table 5

Genes (56): MTCL1, POMK, RELT, RERE, RETSAT, RFC1, RHBDD2, RHOU, RIN1, RNF103-CHMP3, RNF139, RNF169, RNF213, RNF216, RNF220, RNF24, ROCK1, ROCK2, RPP14, RSAD1, RUNX1, SACS, SAMD9, SBF2, SEMA5A, SERINC5, SETD1B, SETD2, SETX, SGPP2, SGTB, SH2D2A, SH2D4A, SH3BGRL2, SH3PXD2A, SIGLEC11, SIVA1, SLC16A2, SLC19A2, SLC20A2, SLC22A23, SLC25A14, SLC29A4, SLC31A2, SLC35E3, SLC36A1, SLC43A2, SLC44A2, SLCO3A1, SLX1B, SMG1, SNAP47, SNX19, SNX27, SOCS2, SON
Column: 41419_2020_2439_MOESM23_ESM.xlsx-Sheet1-Feature_ID_6
Caption: that were bound to hnRNP A0 (absolute value of fold change >2, p < 0.0**5**)  Supplementary Table 5

Genes (75): KMT5C, SPATA18, SPIRE2, SPPL3, SRGAP1, SRGAP2B, SRRM2, STAG1, STAM, STARD10, STARD9, STAT5B, SUN1, SYNE1, SYNE2, SYNJ2, SYNJ2BP, SYNM, SYNRG, TACC1, TACO1, TAF13, TAF5, TANC2, TATDN2, TBCEL, TCF20, TCF7L2, TCTN1, TDP2, TEAD1, TEAD4, TET1, TET3, THBS3, THUMPD3, TJP1, TMCO6, TMED8, TMEFF1, TMEM138, TMEM200A, TMEM208, TMEM63B, TMEM87B, TMEM8B, TNFRSF10A, TNFRSF10C, TNRC6B, TNS2, TOB1, TOM1L1, TOMM40L, TOP3B, TOPBP1, TP53INP1, TPR, TPRN, TRAF3IP2, TRAPPC4, TRIM25, TRIO, TRIP11, TRIP12, TRMT2A, TRNAU1AP, TTBK2, TTC21B, TUG1, TXNDC5, TYRP1, UBE2G2, UBE4A, UBE4B, UBR4
Column: 41419_2020_2439_MOESM23_ESM.xlsx-Sheet1-Feature_ID_7
Caption: that were bound to hnRNP A0 (absolute value of fold change >2, p < 0.0**5**)  Supplementary Table 5

Genes (73): GALNT17, GET1, RCC1L, UBR5, UFSP2, UNG, UNK, UPF2, USP24, USP34, USP40, USP8, USP9X, UST, UTP20, UTRN, VLDLR, VPS13C, VPS13D, VPS45, WAPL, WDFY3, WDR4, WDR53, WNK1, WSCD1, XRN1, XYLT1, YIPF2, ZBTB17, ZBTB38, ZBTB4, ZBTB6, ZC3H11A, ZC3H13, ZC3H7B, ZCCHC24, ZCCHC4, ZDBF2, ZFHX4, ZFYVE26, ZFYVE27, ZKSCAN1, ZKSCAN8, ZMIZ1, ZMYM3, ZNF107, ZNF184, ZNF236, ZNF26, ZNF318, ZNF347, ZNF367, ZNF462, ZNF471, ZNF473, ZNF510, ZNF512B, ZNF518B, ZNF521, ZNF524, ZNF525, ZNF584, ZNF585B, ZNF609, ZNF629, ZNF667, ZNF70, ZNF721, ZNF75D, ZNF76, ZNF765, ZNF813
Column: 41419_2020_2439_MOESM23_ESM.xlsx-Sheet1-Feature_ID_8
Caption: that were bound to hnRNP A0 (absolute value of fold change >2, p < 0.0**5**)  Supplementary Table 5

Genes (6): ZNF845, ZNF880, ZSCAN12, ZSWIM1, ZXDC, ZZEF1
Column: 41419_2020_2439_MOESM23_ESM.xlsx-Sheet1-Feature_ID_9
Caption: that were bound to hnRNP A0 (absolute value of fold change >2, p < 0.0**5**)  Supplementary Table 5

Genes (18): AHNAK, AHNAK2, AK1, CCDC69, CLN8, CMIP, EFNB1, ENTPD7, EVI5L, F11R, FASTKD5, FBXO25, GNL3L, HS6ST2, ICOSLG, IFFO2, ITGA8, SACK1A
Column: 41419_2020_Article_2439.nxml--Feature_ID
Caption: As mentioned above, siRNA of HNRNP A0 leads to G**2**  The mRNAs selected by a combination of an immunoprecipitation assay using anti-HNRNP A0 antibody and a high-throughput sequencing analysis of the changes in the expression induced by hnRNP A0 siRNA treatment in CoEpiC cellsJAG2KRT6CLPXNMGAT4AMMP9MYO1EMYO5AOPLAHRNF150RP11-107C16.2S100A4SAMD12SGK196SIX5SLC22A23SNNTTC7BZNF185

Genes (17): JAG2, KRT6C, LPXN, MGAT4A, MMP9, MYO1E, MYO5A, OPLAH, POMK, RNF150, S100A4, SAMD12, SIX5, SLC22A23, SNN, TTC7B, ZNF185
Column: 41419_2020_Article_2439.nxml--Feature_ID_1

Genes (20): HNRNPA0, HNRNPA1, HNRNPA2B1, HNRNPC, HNRNPD, HNRNPDL, HNRNPF, HNRNPH1, HNRNPH2, HNRNPK, HNRNPL, HNRNPM, HNRNPR, HNRNPU, HNRNPUL2, PCBP1, PCBP2, PTBP1, RALY, RBMXL2
Column: 41419_2020_2439_MOESM19_ESM.xlsx-Sheet1-Symbol
Caption: hnRNP affecting colon cancer progression, 20 representative hnRNPs were knocked down in colon cancer HCT**1**  Supplementary Table 1

Paper: PMC7165183 (part 2 of 2)
